Paper: PMC8162863
Gene lists read by software from the paper's tables and supplementary files (Rummagene). Names were converted to human gene symbols, whatever the organism studied; row order is not kept.

Column: sfaa182_supplementary_data.docx-0-GENE
Caption: sequencing analysis, a custom enrichment tool, Nephroplex, covering 115 genes causing inherited kidney diseases (**Supplementary data**)  Click here for additional data file
Genes (6): BBS9, BBS2, BBS12, BBS4, BBS10, BBS1
